Gene lists read by software from the paper's tables and supplementary files (Rummagene). Names were converted to human gene symbols, whatever the organism studied; row order is not kept.

Genes (7): MMP9 IL6 PECAM1 LOXL2 ICAM1 VEGFA GAPDH
Column: cee-2024-0014-0001-541906.nxml-Table_1-Genes

Paper: PMC11554340
